Paper: PMC7789665
Source: Rummagene, which extracts columns of genes from supplementary tables. Genes are given as human symbols even where the study used another organism, and not in the table's order.

Column: 13023_2020_Article_1611.nxml--Gene
Caption: metabolism was developed. The groups of diseases are described in Tables 1, 2, 3, **4**  Hematological rare diseasesKITHBBFF9TBXAS1ELANEGFI1HAX1G6PC3VPS45AJAGN1CSF3RWAS
Genes (12): HBB F9 TBXAS1 JAGN1 KIT WAS CSF3R G6PC3 ELANE GFI1 HAX1 VPS45
